Paper: PMC9690552
Source: Rummagene, which extracts columns of genes from supplementary tables. Genes are given as human symbols even where the study used another organism, and not in the table's order.

Column: ijerph-19-14939.nxml--Cytokine
Caption: levels, although we emphasize those with particularly strong relationships (p of ß < 0.05, **Table 4**)  Summary of final multivariable models of the relationship between biomonitored metals and metalloids (UUR, UTAS, AsIII, DMA, and MMA, BPB, UPB, BMN, UMN, THG) and cytokines after variable selectionIL-4IL-6IL-7IL-10IL-12IL-17IL-29IFNαIFNγTNFαCRP
Genes (7): CRP, IFNL1, IL10, IL17A, IL4, IL6, IL7
